Paper: PMC12142317
Gene lists read by software from the paper's tables and supplementary files (Rummagene). Names were converted to human gene symbols, whatever the organism studied; row order is not kept.

Column: mmc1.docx-0-Gene
Genes (24): DIO1, DIO2, DIO3, GPX1, GPX2, GPX3, GPX4, GPX6, GSDMD, IL18, MSRB1, NLRP3, PTGS2, SELENOH, SELENOI, SELENOK, SELENOM, SELENON, SELENOO, SELENOS, SELENOT, SELENOV, SELP, TRAF6
